Paper: PMC12370983
Source: Rummagene, which extracts columns of genes from supplementary tables. Genes are given as human symbols even where the study used another organism, and not in the table's order.

Column: 41420_2025_2713_MOESM6_ESM.docx-0-Gene_symbol
Genes (7): GAPDH CXCL3 CXCR2 IL6R CXCL2 CXCL1 IL6
